Paper: PMC4255446
Source: Rummagene, which extracts columns of genes from supplementary tables. Genes are given as human symbols even where the study used another organism, and not in the table's order.

Column: 12943_2014_1452_MOESM6_ESM.xls-Sheet1-Table_S5_Interaction_information_of_hub_nodes_in_the_candidate_miRNAs-regulated_protein_interaction_network
Caption: tend to encode essential genes. According to the previous studies of Li et al. [1**6**]  Additional file 6: Table S5: Interaction information of hub nodes in the candidate miRNAs-regulated protein interaction network. (XLS 35 KB)
Genes (84): ADAM10, ADAM17, AHR, AKT1, AKT2, AKT3, AR, ARHGAP1, BAD, BAX, BCL2, BCL2L1, BIRC5, CASP3, CCL2, CCND1, CCND2, CCNG1, CD44, CDC25B, CDC37, CDK2, CDK4, CDK6, CDKN1A, CEBPA, DSTYK, DUSP2, E2F1, E2F3, E2F6, EFNB1, EGFR, EGLN3, ELK3, EP300, ERBB2, ERBB4, EZH2, GRB2, GSK3B, HDAC1, HMOX1, HSP90AA1, IGF1R, IL6R, IQGAP1, IRS1, ITGB1, JUN, KLF13, MAP2K1, MAPK1, MAPK11, MAPK3, MDM2, MTOR, MYBL2, MYC, NCAM1, NCK1, NFATC2, NFKB1, NR3C1, NR3C2, NUMBL, PAX5, PRKAB1, PRKCE, PTK2, PTPN1, RAC1, RASA1, RB1, RELA, RHOA, ROCK2, SOCS1, SP1, SRC, STAT3, TP53, UBA52, YWHAZ

Column: 12943_2014_1452_MOESM6_ESM.xls-Sheet1-Unnamed_1
Genes (88): ADAM10, ADAM17, AHR, AKT1, AKT2, AKT3, ALDOA, ANK2, AR, ARHGAP1, BAD, BAX, BCL2, BCL2L1, BCL2L2, CASP3, CCND1, CCND2, CCNG1, CDC25B, CDC37, CDK2, CDK4, CDK6, CDKN1A, CEBPA, E2F1, E2F3, E2F6, EFNB1, EGFR, ELK3, EP300, ERBB2, ERBB4, EZH2, GRB2, GSK3B, HDAC1, HMGA1, HSP90AA1, IGF1R, IL6R, IQGAP1, IRS1, ITGB1, JUN, KLF13, LAMC1, MAP2K1, MAPK1, MAPK11, MAPK3, MDM2, MECP2, MTOR, MYBL2, MYC, NCAM1, NCK1, NFATC2, NFKB1, NR3C1, NR3C2, P4HA1, PAX5, PEA15, PRKCE, PTK2, PTPN1, RAB6B, RAC1, RASA1, RB1, RELA, RHOA, ROCK2, SMYD3, SOCS1, SP1, SRC, SRF, STAT3, TP53, TPD52L2, UBA52, VIM, WNT1

Column: 12943_2014_1452_MOESM3_ESM.xls-Sheet1-Unnamed_1
Caption: To elucidate the functions of 6 candidate miRNAs, 10**3**  Additional file 3: Table S3: Validated targets for six candidate miRNAs collected from miRTarBase. (XLS 26 KB)
Genes (104): AACS, ACVR1C, ADAM10, ADAM17, ADIPOR2, AHR, AKT1, AKT2, AKT3, ALDOA, ANK2, ANXA11, AP3M2, AR, ATP1A2, BACE1, BAX, BCL2L1, BCL2L2, BIRC5, BMI1, CCL2, CCND2, CCNG1, CD44, CDK2, CDK4, CDK6, CEBPA, CTDSP1, CYP7A1, DSTYK, DUSP2, E2F1, E2F6, EFNB1, EGLN3, ELK3, ENTPD4, ERBB4, EZH2, FAM117B, FOXJ3, FOXP1, FUNDC2, FXN, G6PC3, GALNT10, HMGA1, HMOX1, IGF1R, IL6R, INPPL1, IQGAP1, ITGB1, KLF13, LAMC1, LEFTY1, LEFTY2, MAPK11, MBNL2, MECP2, MTPN, MYBL2, NCAM1, NFATC2, NFATC2IP, NFKBIZ, NR3C1, NR3C2, NR4A2, NT5C3A, NUMBL, P4HA1, PEA15, PRKAB1, PRKRA, PTPN1, RAB11FIP1, RAB6B, RAC1, RDH10, RELA, RHOA, ROCK2, SLC16A1, SLC7A1, SLC7A11, SMYD3, SNAI2, SOCS1, SRF, TBX19, TMEM88, TPD52L2, TRIB1, TRPS1, UBAP2, VEGFA, VIM, WNT1, XPO6, ZEB2, ZNF395

Column: 12943_2014_1452_MOESM5_ESM.xls-Sheet1-Table_S4_Interaction_information_of_proteins_encoded_by_validated_targets_of_6_candidate_miRNAs
Caption: nodes and 4779 edges. Please see detail information on this network in Additional file **5**  Additional file 5: Table S4: Interaction information of proteins encoded by validated targets of 6 candidate miRNAs. (XLS 279 KB)
Genes (1483): A2M, AAAS, ABCA1, ABCB11, ABCD4, ABCG5, ABCG8, ABI3, ABL1, ABL2, ABLIM1, ACADVL, ACTA1, ACTB, ACTC1, ACTG2, ACTN2, ACTN3, ACTN4, ACTR2, ACTR3B, ACVR1, ACYP2, ADA, ADAM10, ADAM11, ADAM12, ADAM15, ADAM17, ADAM2, ADAM9, ADAMTS1, ADH1A, ADH6, ADIPOQ, ADIPOR1, ADIPOR2, ADORA2A, ADRB1, ADRB2, ADRB3, AFF2, AHR, AHSG, AHSP, AIP, AK9, AKAP1, AKAP5, AKAP8, AKT1, AKT2, AKT3, ALCAM, ALDH3A2, ALDH4A1, ALDOA, ALOX12, ALS2, ALYREF, ANAPC1, ANAPC10, ANAPC11, ANAPC2, ANAPC4, ANAPC5, ANAPC7, ANGPT1, ANGPT2, ANK1, ANK2, ANKRA2, ANKS1A, ANKS1B, ANP32E, ANPEP, ANXA11, ANXA2, ANXA5, AP2A2, AP3B1, AP3M2, APAF1, APBA1, APBA2, APC, APOA1, APOA4, APOB, APOC3, APOE, APP, APPL1, AR, AREG, ARF1, ARF6, ARFGAP1, ARFGEF1, ARHGAP1, ARHGAP15, ARHGAP25, ARHGAP26, ARHGAP4, ARHGAP6, ARHGDIA, ARHGDIB, ARHGEF1, ARHGEF11, ARHGEF12, ARHGEF4, ARHGEF5, ARHGEF6, ARHGEF7, ARID3A, ARID4A, ARL15, ARNT, ARPC1A, ARPC2, ARRB1, ARRB2, ARSA, ARX, ASCC2, ASIP, ASXL1, ATCAY, ATF1, ATF2, ATF7IP, ATM, ATN1, ATOH1, ATP13A2, ATP1A2, ATP1A4, ATP1B1, ATP1B2, ATP1B3, ATP5F1A, ATP5F1D, ATP8B3, ATRX, ATXN1, ATXN10, ATXN3, ATXN7, AXIN1, AXIN2, AZIN1, B4GALT1, B4GALT2, B4GALT4, B4GALT6, BACE1, BACH2, BAD, BAG1, BAG2, BAG4, BAGE5, BAK1, BANF1, BAX, BAZ2A, BBC3, BCAP31, BCAT1, BCL10, BCL2, BCL2L1, BCL2L11, BCL2L12, BCL2L2, BCL6, BCL9, BCR, BECN1, BET1, BFSP1, BFSP2, BHLHE40, BID, BIK, BIRC2, BIRC3, BIRC5, BLK, BLVRB, BMAL1, BMI1, BMP4, BMPR1B, BNIP2, BRCA1, BRD1, BRD2, BRF2, BSG, BST1, BTC, BTG1, BTG3, BTRC, BUB3, C5AR1, CA14, CA3, CAB39, CABLES1, CACNA1A, CACNB3, CAD, CALCA, CALM1, CAMK1, CAMK2G, CANX, CAPN1, CAPN2, CAPNS1, CASP3, CASP4, CASP6, CASP7, CASP8, CASP9, CASQ1, CASZ1, CAV1, CBL, CBLB, CBLC, CBS, CBX1, CBX3, CBX4, CBX5, CBX7, CBX8, CCL1, CCL11, CCL13, CCL14, CCL17, CCL18, CCL19, CCL2, CCL20, CCL21, CCL22, CCL23, CCL24, CCN1, CCN2, CCN4, CCN5, CCN6, CCNA1, CCNA2, CCNB1, CCNB1IP1, CCNB2, CCNC, CCND1, CCND2, CCND3, CCNE1, CCNF, CCNG1, CCNH, CCNK, CCR2, CCR5, CCR6, CCT4, CCT8, CD14, CD151, CD19, CD1A, CD2, CD22, CD24, CD28, CD33, CD34, CD36, CD38, CD3D, CD4, CD44, CD46, CD47, CD5, CD53, CD55, CD59, CD6, CD63, CD68, CD69, CD7, CD79A, CD80, CD81, CD82, CD86, CD8A, CD9, CD93, CDC16, CDC20, CDC23, CDC25A, CDC25B, CDC27, CDC37, CDC45, CDC6, CDC7, CDCA8, CDH1, CDH15, CDH3, CDH5, CDK1, CDK10, CDK2, CDK3, CDK4, CDK5R1, CDK6, CDK7, CDKL5, CDKN1A, CDKN1B, CDKN2C, CDKN3, CDT1, CEBPA, CEBPB, CEBPD, CEBPE, CEL, CETP, CFL1, CHAD, CHAF1B, CHEK1, CHEK2, CHN1, CHN2, CHRNE, CHUK, CISH, CKS1B, CLDN11, CLIC1, CLIC2, CLIC3, CLIC4, CLIC5, CLK1, CLK2, CLK4, CLN8, CLTA, CLTC, CNKSR2, CNTF, CNTFR, CNTN1, CNTN2, CNTNAP1, COL1A1, COL1A2, COL2A1, COL3A1, COL4A1, COL4A2, COL4A3, COL4A4, COL4A5, COL5A1, COL5A2, COL6A1, COL6A2, COL6A3, COL9A1, COL9A2, COL9A3, COMMD1, COMMD10, COMMD2, COMMD4, COMMD5, COMMD6, COMMD7, COMMD8, COQ6, CPN2, CRCT1, CREB1, CREBBP, CREM, CRIP2, CRK, CRYGS, CSF1, CSF1R, CSF3, CSF3R, CSK, CSMD1, CSNK2A1, CTBP1, CTDP1, CTDSP1, CTDSP2, CTF1, CTLA4, CTNNB1, CTNND1, CTSW, CUL1, CUL2, CUL4A, CUL5, CUX1, CXADR, CXCL8, CYBA, CYBB, CYC1, CYCS, CYP1A1, CYP21A2, CYP27A1, CYP7A1, DAAM2, DAD1, DAPK1, DAXX, DBF4, DBNL, DCTN4, DDB1, DDIT3, DDX21, DDX52, DEDD, DEGS1, DES, DGCR2, DGKQ, DGUOK, DHH, DHX15, DIAPH1, DIAPH2, DIS3L2, DKK1, DLC1, DLG1, DLG2, DLG3, DLL1, DMD, DNAJA1, DNAJA3, DNM1, DNM1L, DNMT1, DNMT3A, DNMT3B, DNMT3L, DOCK8, DOT1L, DPPA4, DRD1, DSP, DSTYK, DUSP1, DUSP10, DUSP14, DUSP16, DUSP18, DUSP2, DUSP3, DUSP4, DUSP5, DUSP6, DUSP7, DUSP8, DUSP9, DVL1, DYRK1B, DYRK2, E2F1, E2F2, E2F3, E2F4, E2F5, E2F6, EBF1, EBF4, EEF1A2, EEF2K, EFNA1, EFNA2, EFNA3, EFNA4, EFNA5, EFNB1, EGF, EGFR, EGLN1, EGLN2, EGLN3, EGR1, EGR2, EGR3, EGR4, EHD1, EHMT2, EIF3M, EIF4EBP1, EIPR1, ELAVL1, ELF1, ELK1, ELK3, ELK4, ELL, ELOB, EMILIN1, EMX1, EN1, EN2, ENG, ENO2, ENTR1, EP300, EPB41L2, EPB41L3, EPHA7, EPO, EPOR, EPRS1, EPS8, ERBB2, ERBB4, ERRFI1, ETHE1, ETS1, ETS2, EVPL, EWSR1, EXT1, EXTL2, EZH2, EZR, F10, F2R, FABP4, FADD, FARP2, FASTK, FBL, FBXO2, FBXO30, FCER1G, FCGR1A, FCGR3A, FES, FGA, FGB, FGD1, FGF1, FGF2, FGF3, FGF5, FGF8, FGFR1, FGG, FGR, FHL1, FHL2, FHL3, FKBP4, FKBP5, FKBP8, FLI1, FLNA, FLNB, FLT1, FLT3, FMNL1, FMR1, FN1, FOS, FOSL1, FOXB1, FOXC1, FOXC2, FOXD2, FOXE3, FOXF1, FOXF2, FOXH1, FOXI1, FOXJ1, FOXJ2, FOXL1, FOXL2, FOXM1, FOXN1, FOXN2, FOXN3, FOXN4, FOXO1, FOXO3, FOXO4, FOXP1, FRAT1, FRK, FTSJ1, FUBP1, FUS, FUT4, FXN, FYN, FZD3, FZD4, FZD5, FZD8, FZD9, G3BP2, GABRA1, GABRA3, GATA3, GATA4, GBP2, GBX1, GBX2, GCK, GCLM, GCN1, GDI1, GDI2, GDNF, GFAP, GFER, GFPT1, GFRA1, GHR, GHRHR, GJA9, GLRX, GNA12, GNA13, GNAI1, GNAI2, GNAS, GNB1, GNGT1, GOLGA5, GOPC, GP1BA, GP9, GPC1, GPR39, GPR65, GPX7, GRB10, GRB2, GRIP1, GSK3B, GSTK1, GTF2B, GTF2F1, GTF2I, GTF3A, H1-0, H1-2, H2AX, HABP4, HAX1, HCCS, HDAC1, HDAC2, HDAC3, HDAC9, HDGF, HELZ, HESX1, HGF, HIF1A, HLA-B, HLA-F, HLA-G, HM13, HMG20B, HMGA1, HMOX1, HNF1B, HNRNPH3, HNRNPM, HNRNPU, HNRNPUL1, HOPX, HRK, HSD17B2, HSD17B3, HSD3B1, HSP90AA1, HSP90AB1, HSPA1A, HSPA4, HSPA5, HSPA8, HSPA9, HSPB1, HSPH1, HTR1B, HTR1D, HTR2B, HTR2C, HTR4, HTR7, ICAM1, ICAM2, ICAM3, ICAM4, ICMT, ID2, ID3, IFI16, IFNA1, IFNA10, IFNA14, IFNA17, IFNA2, IFNA21, IFNA4, IFNA5, IFNA6, IFNA8, IFNB1, IFNG, IFNGR1, IFNGR2, IGF1, IGF1R, IGFBP1, IGFBP2, IGFBP3, IGFBP4, IGFBP5, IGFBP6, IGFBP7, IKBKB, IKBKE, IKBKG, IL10RA, IL12A, IL12B, IL12RB1, IL12RB2, IL13, IL13RA1, IL13RA2, IL15, IL17A, IL19, IL1A, IL1B, IL1R1, IL1RAP, IL1RN, IL2, IL20, IL21R, IL22, IL24, IL2RA, IL2RB, IL2RG, IL33R, IL3RA, IL4, IL4R, IL5, IL5RA, IL6, IL6R, IL7, IL7R, IL9R, ILF2, ILK, IMPA2, INCENP, ING4, INPP5B, INSR, IQGAP1, IQGAP2, IRAK1, IRF2, IRF4, IRF8, IRS1, IRS2, ITCH, ITGA1, ITGA11, ITGA2B, ITGA3, ITGA6, ITGA7, ITGA8, ITGA9, ITGAL, ITGAM, ITGAV, ITGAX, ITGB1, ITGB3, ITGB3BP, ITK, ITPR1, IVNS1ABP, JAK1, JAK2, JAK3, JMJD1C, JOSD2, JUN, JUNB, JUND, KAT5, KAT7, KCNA2, KCNA3, KCNA6, KCNH6, KCNJ11, KCTD12, KDR, KIF15, KIF20A, KIFAP3, KIT, KITLG, KLF10, KLF11, KLF12, KLF13, KLF7, KPNA1, KPNA2, KPNA3, KRAS, KRT13, KRT14, KRT18, KRT19, KRT5, KRT7, KRT8, KTN1, L1CAM, LAMA1, LAMA2, LAMA3, LAMA4, LAMA5, LAMB1, LAMB2, LAMC1, LAP3, LARS1, LCK, LCP2, LEF1, LGALS3BP, LGALS8, LHX3, LHX4, LIF, LIG4, LIMK1, LIMK2, LIN37, LIN52, LIN54, LIPT2, LMAN1, LMO3, LMX1B, LNX1, LNX2, LRRC41, LTK, LUC7L2, LY96, MAD2L1, MAFG, MAG, MAL2, MAN2A2, MAP2K1, MAP2K3, MAP2K4, MAP2K6, MAP3K1, MAP3K3, MAP3K5, MAP3K8, MAP3K9, MAP4K1, MAPK1, MAPK10, MAPK11, MAPK13, MAPK3, MAPK8, MAPK9, MAPKAPK2, MATR3, MAX, MBTPS1, MBTPS2, MC3R, MC4R, MCC, MCF2, MCF2L, MCL1, MCM10, MCM2, MCM3, MCPH1, MDM2, MECP2, MED23, MEF2A, MEF2B, MEF2C, MEF2D, MEN1, MEST, MET, MGMT, MICAL1, MLC1, MLLT10, MME, MNAT1, MORF4L1, MORF4L2, MRGPRF, MRPL12, MRPL28, MRPL44, MRTFA, MRTFB, MS4A1, MSH6, MSN, MTNR1A, MTOR, MVD, MXD1, MYB, MYBL1, MYBL2, MYBPC1, MYBPC2, MYBPC3, MYC, MYD88, MYH10, MYH11, MYH3, MYH6, MYH8, MYH9, MYL1, MYL2, MYL3, MYL4, MYL6, MYL9, MYOCD, MYOD1, NACA, NASP, NCAM1, NCF1, NCF4, NCK1, NCK2, NCOA1, NCOA2, NCOA3, NCOA6, NCOA7, NCOR2, NDUFA7, NEB, NES, NFATC1, NFATC2, NFATC2IP, NFE2L1, NFKB1, NFKB2, NFKBIA, NFKBIB, NGF, NKX2-3, NKX2-5, NKX3-1, NLGN3, NLRP1, NME1-NME2, NOG, NOL12, NONO, NOTCH1, NOX1, NPAS1, NPM1, NPR2, NPTX1, NR2E3, NR3C1, NR3C2, NR4A1, NR4A2, NR5A1, NRIP1, NRP1, NRP2, NSD2, NSF, NT5C2, NTRK1, NTRK2, NTRK3, NUCLEOLIN, NUDT1, NUDT6, NUMBL, NUP107, NUP133, NUP155, NUP160, NUP214, NUP37, NUP43, NUP50, NUP54, NUP58, NUP62, NUP88, OMG, OPHN1, OPN1MW, ORC1, ORC2, ORC6, OSBP2, OSBPL10, OTX2, P4HA1, PA2G4, PAGE4, PAK1, PAK2, PAK3, PAK5, PANK4, PARK7, PARP1, PAX2, PAX3, PAX4, PAX5, PAX8, PBX2, PCDH7, PCNA, PCYT1B, PDE4C, PDE6D, PDGFRB, PDIA3, PDPK1, PEA15, PEBP4, PECAM1, PFDN5, PFN1, PGR, PHB1, PHB2, PHF1, PI3, PIAS1, PIAS3, PIGF, PIK3C2G, PIK3CA, PIK3CB, PIK3CG, PIK3R1, PIK3R2, PIK3R5, PIK3R6, PIN1, PITPNM1, PITX2, PKM, PKMYT1, PKN1, PKN2, PKP1, PLA2G4A, PLCB2, PLCG1, PLD1, PLD2, PLEC, PLEK, PLXNA1, PLXNA2, PLXNA3, PLXNA4, PLXNB1, PMAIP1, PML, POLA1, POLA2, POLD2, POLE2, POLE3, POU1F1, POU2AF1, POU2F1, PPIA, PPL, PPP1R12A, PPP1R13B, PPP1R13L, PPP2CA, PPP2R1A, PPP2R1B, PPP2R2A, PPP2R2B, PPP3R1, PPP4C, PRDM2, PRDX1, PREX1, PRKAA1, PRKAA2, PRKAB1, PRKAB2, PRKACA, PRKACB, PRKACG, PRKAG3, PRKAR1A, PRKAR1B, PRKAR2A, PRKAR2B, PRKCA, PRKCE, PRKCZ, PRKDC, PRKN, PRKRA, PRLR, PRMT3, PRODH, PROK1, PROP1, PRP4K, PRRX1, PSMA1, PSMA8, PSMD7, PSMD9, PSME1, PTGER4, PTK2, PTP4A3, PTPN1, PTPN11, PTPN12, PTPN13, PTPN3, PTPN6, PTPRC, PTPRS, PUF60, PXN, PYCARD, PYCR2, RAB11A, RAB21, RAB2B, RAB31, RAB3A, RAB4A, RAB5A, RAB6A, RAB6B, RAB8B, RABAC1, RABEP2, RAC1, RAC2, RAC3, RACK1, RAD21, RAD23A, RAD23B, RAD50, RAD51, RAE1, RAF1, RALA, RALBP1, RANBP2, RAP1A, RAP1B, RAP1GDS1, RARA, RARB, RASA1, RB1, RBL2, RBM39, RBX1, RELA, RERE, REXO2, RFC1, RFNG, RGS1, RHOA, RHOB, RHOBTB1, RHOBTB2, RHOC, RHOD, RHOF, RHOG, RHOH, RHOJ, RHOQ, RIPK1, RIPK2, RIPK3, RND1, RNF14, RNF25, RNGTT, ROBO1, ROCK1, ROCK2, RPL13A, RPL18, RPL19, RPL23, RPL27, RPL7, RPRM, RPS13, RPS16, RPS6KA3, RPS6KA4, RPS6KA5, RPS6KB2, RRAD, RRAS, RTKN, RUNX1, RUVBL1, RUVBL2, RXRA, RXRG, SAT1, SCYL3, SDCBP, SDHA, SDHB, SEMA3A, SEMA3F, SEMA4D, SERBP1, SERINC3, SERPINA3, SERPINA6, SERPINF1, SET, SETDB1, SFN, SFPQ, SFRP1, SH3BP1, SH3YL1, SHC1, SHH, SIM1, SIRT6, SIVA1, SIX1, SIX5, SLC16A1, SLC23A3, SLC25A4, SLC25A5, SLC25A6, SLC2A1, SLC2A4RG, SLC3A1, SLC3A2, SLC4A1, SLC4A3, SLC7A1, SLC7A10, SLC7A5, SLC7A8, SLC7A9, SLIT2, SMAD1, SMAD2, SMAD3, SMAD6, SMAD7, SMAD9, SMARCA2, SMNDC1, SMYD3, SNAPIN, SNTB2, SOCS1, SORBS1, SORBS2, SOS1, SOS2, SP1, SPARC, SPNS1, SRC, SRF, SRGAP3, SRP54, SRRT, STARD13, STARD8, STAT3, STAT5A, STAT5B, STAU1, STK4, STUB1, STX1A, SUMO2, SUMO3, SYK, SYN1, SYNCRIP, SYP, TAB1, TAF1, TBP, TBR1, TBXT, TCAP, TCF7L2, TCP1, TEK, TERT, TFAP2A, TFAP2B, TGFA, TGM2, THBS1, TJP1, TLE5, TLN1, TM7SF2, TMED4, TMF1, TMOD1, TNFRSF10D, TNFRSF14, TNFRSF1B, TNK2, TNNC1, TNNC2, TNNI1, TNNI2, TNNI3, TNNT1, TNNT2, TNNT3, TOPBP1, TP53, TP53BP2, TP53I3, TPD52, TPD52L1, TPM1, TPM2, TPM3, TPM4, TPR, TRADD, TRAF6, TRIB1, TRIM28, TRIM29, TRIOBP, TRIP10, TRPS1, TSC22D1, TSG101, TTR, TUBGCP4, UBA52, UBE2C, UBE2D1, UBE2E1, UBE3A, UCHL1, UHRF2, UPP1, USF2, USP13, USP15, USP46, UXT, VAV1, VAV2, VAV3, VCAN, VEGFA, VHL, VIL1, VIM, WASHC3, WNT1, WNT10A, WNT10B, WNT11, WNT16, WRAP73, WWP2, XAGE5, XPO6, XRCC4, XRCC5, XRCC6, XRN1, YWHAB, YWHAE, YWHAG, YWHAH, YWHAQ, YWHAZ, ZEB2, ZHX1, ZMYND8, ZNF655

Column: 12943_2014_1452_MOESM5_ESM.xls-Sheet1-Unnamed_1
Genes (1965): AANAT, AATF, ABCB4, ABCC8, ABCF1, ABL1, ABR, ACACB, ACADVL, ACAT1, ACAT2, ACKR1, ACLY, ACOX1, ACTA1, ACTB, ACTN1, ACTR2, ACTR3, ADAM10, ADAM11, ADAM12, ADAM15, ADAM17, ADAM2, ADAM28, ADAM9, ADAMTSL1, ADARB1, ADARB2, ADCYAP1, ADCYAP1R1, ADH6, ADIPOR2, AGO2, AGRN, AHCTF1, AHR, AKAP13, AKAP8L, AKT1, AKT1S1, AKT2, AKT3, AKTIP, ALAS2, ALDH3A1, ALDOA, ALPP, ANK2, ANK3, ANP32A, ANXA1, ANXA11, ANXA2, ANXA4, ANXA6, ANXA7, ANXA8, AP1S1, AP4E1, APBB1IP, APH1A, APH1B, API5, APIP, APOBEC3G, APOH, APP, APPL1, AR, ARAP1, ARAP2, ARAP3, ARF6, ARFGAP1, ARFGAP3, ARFIP2, ARHGAP1, ARHGAP10, ARHGAP11A, ARHGAP12, ARHGAP15, ARHGAP17, ARHGAP18, ARHGAP19, ARHGAP20, ARHGAP22, ARHGAP24, ARHGAP25, ARHGAP28, ARHGAP29, ARHGAP30, ARHGAP31, ARHGAP32, ARHGAP33, ARHGAP35, ARHGAP36, ARHGAP4, ARHGAP40, ARHGAP44, ARHGAP45, ARHGAP5, ARHGAP6, ARHGAP9, ARHGDIG, ARHGEF1, ARHGEF11, ARHGEF12, ARHGEF16, ARHGEF17, ARHGEF18, ARHGEF19, ARHGEF2, ARHGEF3, ARHGEF4, ARHGEF6, ARHGEF7, ARHGEF9, ARIH1, ARMCX2, ARNT2, ARSA, ARSL, ARTN, ASPM, ATF1, ATF3, ATIC, ATN1, ATP1A1, ATP1A2, ATP1B1, ATP2B4, ATP5MF, ATP5PB, ATP5PO, ATP6V0A2, ATP6V1H, ATP8B3, ATP8B4, ATR, ATRIP, ATXN1, ATXN3, AURKA, AURKB, AVEN, AXL, B3GAT3, B4GALT1, B4GALT2, B4GALT4, B4GALT6, B9D2, BACE1, BAD, BAG1, BAG6, BAK1, BAX, BCAR1, BCCIP, BCL2, BCL2L1, BCL2L11, BCL2L2, BCL3, BGN, BID, BIRC2, BIRC5, BMI1, BNIP3, BNIP3L, BOK, BPGM, BRAF, BRCA1, BUB1, BUB1B, BUB3, BUD23, C6, CA3, CAB39, CAB39L, CACNA1A, CACYBP, CAMK1, CAMK2A, CAPNS1, CAPZA1, CASK, CASP1, CASP3, CASP7, CASP8, CASP9, CASQ2, CAT, CATSPERT, CAV1, CBR1, CBX4, CBX7, CCDC85B, CCDC88A, CCL2, CCL3, CCL4, CCL5, CCL7, CCL8, CCN1, CCN2, CCNA1, CCNA2, CCNB2, CCNB3, CCNC, CCND1, CCND2, CCND3, CCNE1, CCNE2, CCNF, CCNG1, CCNG2, CCNH, CCNI, CCNK, CCNT1, CCR1, CCR10, CCR3, CCR4, CCR5, CCR6, CCR7, CCR8, CD14, CD160, CD4, CD40, CD44, CD46, CD47, CD5, CD55, CD58, CD63, CD68, CD69, CD74, CD80, CD82, CD86, CD9, CDC20, CDC25A, CDC25B, CDC26, CDC34, CDC37, CDC42, CDC7, CDCA3, CDH1, CDH2, CDH5, CDK1, CDK10, CDK15, CDK2, CDK3, CDK4, CDK5, CDK5RAP3, CDK6, CDK7, CDK8, CDK9, CDKL1, CDKL5, CDKN1A, CDKN1B, CDKN1C, CDKN2A, CDKN2B, CDKN2C, CDKN2D, CDX1, CDYL, CEBPA, CEBPB, CEBPD, CENPA, CENPC, CENPE, CENPF, CENPH, CENPI, CENPK, CENPL, CENPM, CENPN, CENPO, CENPP, CENPQ, CENPT, CENPU, CEP126, CFLAR, CFTR, CHAF1A, CHAF1B, CHD3, CHEK1, CHEK2, CHI3L1, CHML, CHN1, CHN2, CHRAC1, CHUK, CISD1, CIZ1, CKAP5, CKS2, CLASP1, CLASP2, CLCN2, CLDN16, CLIP1, CLK2, CLSPN, CLTC, CMPK1, CNIH4, CNKSR1, CNOT7, CNTNAP1, COCH, COL1A1, COL6A1, COL6A5, COL6A6, COL9A1, COMMD1, COPA, COPB2, COPS3, COPS6, CORO1A, COTL1, COX5A, COX5B, COX7C, CPAP, CPNE3, CPNE6, CREBBP, CRH, CRISP3, CRK, CRKL, CRMP1, CRNKL1, CROT, CRYGS, CSDE1, CSF1, CSK, CSNK1G2, CSNK1G3, CSNK2A1, CST8, CSTF3, CTDSP2, CTNNB1, CTPS1, CTSW, CTSZ, CTTN, CX3CL1, CX3CR1, CXCL1, CXCL12, CXCL8, CXCR1, CXCR2, CYB5R3, CYBA, CYBB, CYCS, CYLC1, CYP19A1, CYP1A1, CYP1A2, CYP1B1, CYP2E1, CYP2F1, CYP3A4, CYP7A1, CYP7B1, CYP8B1, CYTH3, DAAM1, DAG1, DAP3, DBT, DCN, DDB1, DDB2, DDC, DDHD1, DDIT3, DDOST, DDT, DDX19B, DDX20, DDX21, DDX6, DEPDC1, DEPDC1B, DEPDC7, DGKG, DGKI, DHCR7, DHFR, DHH, DHX15, DHX35, DHX36, DHX9, DIABLO, DIAPH2, DICER1, DIRAS3, DLC1, DLG4, DLG5, DLL1, DLL4, DMP1, DMPK, DNAJB1, DNM1, DNM1L, DNM2, DNMT1, DNMT3A, DNMT3B, DNTT, DOCK1, DOCK2, DOCK3, DPF2, DPYSL3, DSG2, DSN1, DSTYK, DUSP18, DUSP19, DUSP2, DUSP9, DYNLRB1, DYRK1A, DYRK1B, DYRK3, E2F1, E2F2, E2F3, E2F4, E2F5, E2F6, ECD, ECHS1, ECT2, EEF1D, EEF2K, EFNA2, EFNB1, EFNB2, EFNB3, EFTUD2, EGF, EGFR, EGLN3, EHD2, EHHADH, EHMT1, EIF2S3, EIF3E, EIF3H, EIF3K, EIF4E, EIF4G1, EIF4G2, EIF6, ELAVL1, ELK3, ELK4, ELMO1, ELOB, ELOC, ELOVL1, ENPP1, EP300, EPB41, EPB41L5, EPHA1, EPHA3, EPHA4, EPHB1, EPHB2, EPHB3, EPHB4, EPHB6, EPOR, EPRS1, EPS8, ERAP1, ERBB2, ERBB3, ERBB4, ERCC3, ERCC6L, EREG, ERH, ERRFI1, ESR1, ESRRA, ESRRG, ETFA, ETNK1, ETV5, EWSR1, EXT1, EZH2, EZR, F2R, F2RL1, F2RL2, FABP2, FABP5, FADD, FAM107A, FAM117B, FAM13A, FAM13B, FAM3C, FANCG, FAR1, FAS, FBL, FBP1, FBP2, FBXO10, FBXO27, FBXO30, FCER2, FCGR1A, FCGR3A, FEN1, FER, FGD1, FGD2, FGD3, FGD4, FGF16, FGF2, FGFR1, FGR, FH, FHL1, FHL2, FHOD1, FKBP14, FKBP2, FLNA, FLNB, FLT4, FMR1, FOXJ3, FOXO1, FOXO3, FOXO4, FOXP1, FOXP2, FOXP3, FOXQ1, FSCN1, FSTL1, FUNDC2, FUT4, FUT7, FXN, FYN, FZD9, FZR1, G3BP2, G6PD, GAA, GAB2, GADD45A, GAK, GALR2, GAPDH, GAPDHS, GATA4, GBA1, GCK, GDAP1L1, GDF1, GDF15, GDF9, GDI1, GDI2, GEMIN4, GFER, GFRA3, GGA2, GH1, GHR, GIGYF1, GIT1, GIT2, GLI1, GLRA2, GLTP, GMIP, GMPS, GNAI1, GNG2, GNGT1, GNLY, GP1BA, GP2, GP9, GPC1, GPC3, GPC4, GPD2, GPS2, GRB10, GRB2, GRB7, GRIK4, GRIN1, GRIN2A, GRPEL1, GRWD1, GSK3A, GSK3B, GSN, GSPT1, GSTM2, GSTT2, GTF2F1, GTF2F2, GTF2H1, GTF2I, GTF3C1, GULP1, GYS1, GZMB, GZMK, HADH, HADHA, HAS2, HAS3, HBEGF, HCCS, HDAC1, HDAC2, HDAC3, HDAC9, HGF, HGS, HIC1, HIF1A, HIF1AN, HIPK3, HK1, HK3, HMGA1, HMMR, HMOX1, HNF1A, HNF4A, HNRNPA2B1, HNRNPU, HOXA9, HOXB1, HOXC10, HOXC6, HPCAL1, HPRT1, HPS3, HRAS, HSD17B10, HSD3B7, HSP90AA1, HSP90AB1, HSPA1A, HSPA4, HSPA4L, HSPB3, HSPE1, HSPG2, HTT, HUNK, HYAL2, ICAM1, ICAM2, ICAM3, ID1, IDE, IFNG, IFT27, IGF1, IGF1R, IGF2, IGF2BP1, IGF2R, IGFBP3, IGFBP7, IKBKB, IKBKG, IL10, IL12A, IL12B, IL13, IL15, IL16, IL17A, IL17B, IL17RA, IL18, IL1A, IL1RN, IL2RA, IL3, IL36RN, IL4, IL5, IL6, IL6R, IL6ST, IL7R, IL9, IMPA1, IMPDH2, ING5, INPPL1, INS-IGF2, INSR, IPO9, IQGAP1, IQGAP2, IRAK1, IRF4, IRF5, IRS1, IRS2, ISG15, ITGA1, ITGA10, ITGA2, ITGA2B, ITGA3, ITGA4, ITGA5, ITGA6, ITGA7, ITGAL, ITGAM, ITGAV, ITGAX, ITGB1, ITGB1BP1, ITGB1BP2, ITGB3, ITGB3BP, ITGB4, ITGB5, ITGB8, ITM2C, ITPRID2, ITSN1, ITSN2, JAG1, JAG2, JAK1, JAK2, JAK3, JAM2, JAM3, JPH4, JUN, JUP, KALRN, KAT2B, KAT7, KCNE1, KCNE2, KCNE3, KCNH2, KCNH6, KCNQ1, KEAP1, KHK, KIAA0513, KIF18A, KIF2A, KIF2B, KIF2C, KIF5B, KIFAP3, KISS1, KIT, KITLG, KLF1, KLF13, KLF2, KLF3, KLF4, KLF5, KLF6, KLF7, KLF8, KLHDC2, KNL1, KNTC1, KPNA5, KRAS, KRT1, KRT10, KRT19, KRT20, KRT31, KRT5, L1CAM, LAMA1, LAMA2, LAMA5, LAMB1, LAMB2, LAMC1, LAMC2, LAMC3, LAT, LCK, LDLR, LEF1, LENEP, LEPROTL1, LIF, LIFR, LIG1, LIMK1, LIN9, LINGO1, LIPA, LIPE, LMNB1, LMO1, LRP1, LRPAP1, LRRC59, LSM12, LY6E, LYN, MAD1L1, MAD2L1, MAD2L2, MADCAM1, MAF, MAGOH, MAN2A1, MAP2K1, MAP2K3, MAP2K4, MAP2K6, MAP2K7, MAP3K1, MAP3K10, MAP3K11, MAP3K14, MAP3K3, MAP3K5, MAP3K6, MAP3K7, MAP3K8, MAP4K2, MAP4K4, MAPK1, MAPK10, MAPK11, MAPK12, MAPK13, MAPK14, MAPK3, MAPK4, MAPK6, MAPK8, MAPK8IP1, MAPK9, MAPKAP1, MAPKAPK2, MAPKAPK3, MAPRE1, MAPT, MAT2A, MAX, MBL2, MBP, MBTPS1, MC1R, MCAM, MCF2, MCF2L, MCM10, MCM2, MCM3, MCM4, MCM5, MCM6, MCM7, MCM8, MDM2, MDM4, MECP2, MED1, MED21, MED25, MED31, MEF2A, MEF2D, MEIS1, MEN1, MET, MFAP3, MIF, MIOX, MIS12, MKI67, MKNK1, MLANA, MLC1, MLF1, MLF2, MLH3, MLST8, MME, MMP1, MMP14, MMP2, MMP24, MMP7, MMP9, MMS19, MMUT, MN1, MNAT1, MRGPRF, MRM3, MRPL27, MRPL28, MRPL3, MRPS15, MRPS16, MRPS28, MRPS31, MRTFA, MRTFB, MS4A3, MSC, MSN, MSX2, MTA2, MTCP1, MTDH, MTFP1, MTHFD1, MTHFS, MTMR6, MTOR, MTPN, MTREX, MUC1, MYB, MYBBP1A, MYBL2, MYC, MYCL, MYCN, MYH10, MYH14, MYH8, MYL12A, MYL12B, MYL4, MYO1C, MYO9A, MYO9B, MYOCD, MYOD1, MYOG, MYT1, NAA25, NAGA, NCAM1, NCAN, NCF1, NCF2, NCF4, NCK1, NCK2, NCKAP1, NCKIPSD, NCOA1, NCOA2, NCOA3, NCOA4, NCOA6, NCOR1, NCOR2, NCSTN, NDC80, NDE1, NDEL1, NDN, NDRG2, NEDD4, NEDD8, NEFL, NELFCD, NELL2, NET1, NEUROD1, NEUROD2, NF2, NFAT5, NFATC2, NFATC3, NFATC4, NFE2, NFE2L2, NFIA, NFKB1, NFKB2, NFKBIA, NFKBIB, NFKBIE, NGEF, NGFR, NID1, NID2, NIF3L1, NINL, NLE1, NME1-NME2, NOC4L, NONO, NOS1, NOS3, NOTCH1, NOTCH2, NOTCH3, NOTCH4, NOX1, NPDC1, NPEPPS, NPLOC4, NQO1, NQO2, NR1H3, NR1H4, NR1I3, NR2C2, NR2F1, NR3C1, NR3C2, NR4A1, NR4A2, NR4A3, NR5A2, NRAS, NRCAM, NRG1, NRG2, NRG4, NRIP1, NRTN, NSD1, NSDHL, NSL1, NTAN1, NTN1, NUCLEOLIN, NUDC, NUDT5, NUDT6, NUF2, NUMB, NUMBL, NUP107, NUP133, NUP155, NUP160, NUP188, NUP205, NUP210, NUP35, NUP37, NUP42, NUP43, NUP62, NUP85, NUP93, NUP98, NVL, NXT1, OAT, OBSCN, OCRL, ODC1, OGT, ONECUT1, OPHN1, OPN3, OPRK1, OR1J2, OR2AG1, OR2D2, OR4N4, OR5AC2, ORC1, ORC2, ORC3, ORC4, ORC5, ORC6, OS9, OSBPL1A, OSBPL3, OSBPL5, OSBPL8, OSM, OSTC, OTUB1, P2RX6, P2RY12, P4HA1, P4HA2, PA2G4, PABPC1, PABPC4, PACSIN3, PAFAH1B1, PAFAH1B2, PAICS, PAK1, PAK2, PAK3, PAK4, PAK6, PALM, PAPOLA, PARD6A, PARD6B, PARD6G, PARP1, PAX3, PAX5, PAX6, PAX8, PBX1, PCBD2, PCDH1, PCDH7, PCDH8, PCDHAC2, PCED1A, PCF11, PCGF2, PCGF6, PCNA, PCNT, PCYT1B, PDCD11, PDCD6, PDCD6IP, PDE3B, PDE4A, PDE7A, PDGFRA, PDGFRB, PDHA1, PDHB, PDIA4, PDIA6, PDK3, PDLIM1, PDPK1, PDXK, PEA15, PEBP1, PECAM1, PFDN2, PFKL, PFKM, PFKP, PFN2, PGAM2, PGD, PGF, PGK1, PGM1, PGM5, PGPEP1, PGR, PHB1, PHLPP1, PI3, PI4K2B, PIAS1, PIAS4, PICK1, PIGL, PIGS, PIK3C2B, PIK3C2G, PIK3CA, PIK3CB, PIK3CD, PIK3CG, PIK3R1, PIK3R2, PIK3R3, PIK3R5, PIK3R6, PIKFYVE, PIM1, PIM2, PIN1, PIN4, PITX3, PKD2, PKLR, PKM, PKN1, PKN2, PLA2G4A, PLCB2, PLCD1, PLCG1, PLD1, PLD2, PLEK, PLEKHG2, PLEKHG5, PLK1, PLP2, PLS1, PLXNB1, PMAIP1, PMCH, PMF1, PMPCB, POLA1, POLA2, POLD1, POLE, POLE2, POLE3, POLE4, POLR2A, POLR3A, POLRMT, POM121, POU1F1, POU2F1, POU2F2, PPA1, PPARG, PPARGC1A, PPHLN1, PPIF, PPP1CA, PPP1CC, PPP1R12A, PPP1R14B, PPP2CB, PPP2R1A, PPP2R5E, PPP3CA, PPP3CB, PPP3CC, PPP3R1, PPP4C, PPP5C, PPP6C, PRDM1, PRDX2, PREP, PREX1, PRIM1, PRIM2, PRKAB1, PRKAB2, PRKACA, PRKACG, PRKAG1, PRKAG2, PRKAG3, PRKAR2A, PRKCA, PRKCD, PRKCE, PRKCH, PRKCI, PRKCQ, PRKCZ, PRKD1, PRKD3, PRKDC, PRKRA, PRMT2, PRNP, PROC, PRODH, PROX1, PRP4K, PRPS1, PRPSAP1, PRR5-ARHGAP8, PRSS50, PSAP, PSEN1, PSEN2, PSENEN, PSIP1, PSMA3, PSMA6, PSMA7, PSMB1, PSMB3, PSMB6, PSMC1, PSMC2, PSMC3, PSMC4, PSMC5, PSMD1, PSMD10, PSMD14, PSMD2, PSMD6, PSPN, PTCH2, PTEN, PTGES3, PTGFR, PTK2, PTMA, PTMS, PTPA, PTPN1, PTPN11, PTPN2, PTPN21, PTPN3, PTPN5, PTPN6, PTPN7, PTPRA, PTPRB, PTPRC, PTPRF, PTPRR, PTPRS, PTS, PUDP, PXN, QPCT, QPCTL, QRICH1, RAB11FIP1, RAB14, RAB34, RAB3C, RAB5A, RAB5C, RAB6B, RAB7A, RABEP2, RABL2B, RAC1, RAC2, RAC3, RACGAP1, RACK1, RAD23B, RAD51, RAD51B, RADIL, RAF1, RAG1, RALA, RALBP1, RAN, RANBP17, RANBP2, RANBP9, RANGAP1, RAP1A, RAP1B, RAPGEF1, RARB, RARRES1, RASA1, RASA4, RASGRF1, RASGRF2, RASSF2, RB1, RBBP4, RBBP8, RBFOX1, RBL1, RBL2, RBM6, RBPMS, RCC2, RCHY1, RCL1, RDX, REEP5, REL, RELA, RELB, REST, RET, RFC1, RFC2, RFC4, RFX3, RGS12, RGS3, RHOA, RHOB, RHOC, RHOD, RHOF, RHOG, RHOH, RHOJ, RHOQ, RHOT1, RHOT2, RHOU, RHOV, RIBC2, RICTOR, RIF1, RING1, RLF, RND3, RNF11, RNF14, RNF25, RNF4, RNF8, RNGTT, ROCK1, ROCK2, ROS1, RPA1, RPA2, RPA3, RPA4, RPGR, RPH3A, RPIA, RPL3, RPL31, RPL35A, RPL36, RPL9, RPN2, RPS16, RPS2, RPS24, RPS27, RPS3, RPS6, RPS6KA5, RPS6KB1, RPS9, RRAD, RRAS, RRAS2, RRM1, RRM2, RRS1, RSPH14, RTN4, RUNX1, RUVBL1, RUVBL2, RXRA, RXRB, RYBP, S100A1, S100A4, S100A6, S100A7, S100A8, S100B, SACS, SAR1A, SASH1, SATB1, SCARB1, SCARB2, SCN5A, SCN8A, SCPEP1, SDC1, SDC2, SDC3, SDC4, SEC13, SEC14L1, SEC61A1, SEH1L, SELE, SELENBP1, SELL, SELP, SELPLG, SEMA4D, SEMA7A, SERPINB10, SERPINF1, SERTAD1, SERTAD4, SESN3, SET, SETD7, SETDB1, SETDB2, SF3A1, SF3B1, SF3B2, SF3B3, SF3B6, SFN, SGCD, SGK1, SGK3, SGO1, SGO2, SH3BGR, SH3GL3, SH3RF1, SHBG, SHC1, SHH, SHMT1, SHMT2, SIM2, SIN3A, SIRT6, SIVA1, SKA1, SKA2, SKI, SKIC8, SKP1, SKP2, SLBP, SLC10A2, SLC15A1, SLC16A1, SLC16A2, SLC23A1, SLC25A10, SLC25A14, SLC25A2, SLC2A4, SLC2A4RG, SLC35C1, SLC4A1, SLC6A14, SLC7A1, SLC7A11, SLC7A2, SLC7A3, SLC7A4, SLC7A5, SLC8A1, SLC9A1, SLC9A3, SLIT2, SLURP1, SMAD1, SMAD2, SMAD3, SMAD4, SMARCA2, SMARCA4, SMARCB1, SMARCC1, SMARCC2, SMARCD1, SMARCE1, SMC1A, SMC2, SMC3, SMNDC1, SMS, SMURF1, SMURF2, SMYD3, SND1, SNRNP200, SNRPD2, SNRPG, SNRPN, SNTA1, SNX16, SOAT1, SOAT2, SOCS1, SOCS2, SOCS3, SOCS4, SOCS5, SOCS6, SOD3, SORBS1, SORT1, SOS1, SOS2, SOX10, SOX5, SOX9, SP1, SP2, SP3, SP4, SPARC, SPC24, SPC25, SPDEF, SPDL1, SPI1, SPN, SPP1, SPTA1, SPTAN1, SPTB, SPTBN1, SPTBN2, SPTBN4, SPTBN5, SQSTM1, SRC, SRF, SRGAP1, SRGAP2, SRGAP3, SRI, SRP14, SRPRB, SRSF3, SRY, SS18, SSB, SSR4, SSTR1, ST13, ST14, ST3GAL4, ST8SIA2, ST8SIA4, STAG1, STARD13, STARD8, STAT1, STAT3, STAT5A, STAT5B, STAT6, STIM1, STIP1, STK11, STK16, STK24, STK3, STK39, STMN3, STRADA, STRADB, STRAP, STRN, STX6, SUCLA2, SUMO1, SUV39H1, SUZ12, SVIL, SYDE1, SYDE2, SYNCRIP, SYNJ1, SYNJ2, TAB1, TAB2, TAF6, TAGAP, TAGLN, TAGLN2, TAOK1, TAP1, TARBP2, TARS1, TARS3, TBCA, TBP, TBX19, TBX2, TBX21, TCF3, TCF4, TCF7, TCF7L2, TCHP, TCL1A, TCL1B, TCOF1, TDP2, TDRKH, TEAD1, TEC, TEF, TEK, TERT, TESK1, TFDP1, TFDP2, TFRC, TGDS, TGFA, TGFB1, TGFB1I1, TGFB2, TGFBR1, TGFBR2, TGFBR3, TGIF2, TGM2, TGM3, TGOLN2, THAP1, THAP12, THAP6, THBS1, THBS2, THEM4, THOC2, TIAM1, TIAM2, TIMP1, TIMP2, TIMP3, TIMP4, TJP1, TK1, TKT, TLE1, TLE4, TLN1, TLR10, TLR3, TLR4, TLR8, TLX1, TM9SF1, TMEM11, TMOD3, TNC, TNF, TNFAIP3, TNFAIP6, TNFRSF10B, TNFRSF1A, TNFRSF1B, TNFRSF4, TNFRSF8, TNFSF11, TNFSF4, TNIK, TNIP2, TNNC2, TOLLIP, TOM1, TOP1, TOP2A, TOR1A, TP53, TP53BP1, TP53BP2, TP73, TPD52L2, TPI1, TPT1, TRAF6, TRAPPC2, TRAT1, TREH, TRIB1, TRIB3, TRIM17, TRIM24, TRIM28, TRIM8, TRIO, TRIP4, TRMT112, TRPM2, TRPS1, TRPV6, TRRAP, TSC1, TSC2, TSC22D1, TSG101, TSLIG3B, TSN, TSPAN13, TSPAN31, TSPAN4, TSPAN7, TSR1, TTK, TTN, TUBGCP4, TUSC3, TWIST1, TXN, TXNDC5, TYK2, TYRP1, UBA52, UBAP2, UBE2A, UBE2B, UBE2D3, UBE2I, UBE2K, UBE2L3, UBE2M, UBE2N, UBE3A, UBTF, UCHL1, UCN, UCN3, UFM1, UGT2B17, UHMK1, ULK1, USP2, USP36, USP4, USP5, USP7, USP8, UTP14A, UXT, VAMP3, VAPA, VAV1, VAV2, VAV3, VBP1, VCAM1, VCAN, VCL, VEGFA, VEGFB, VEGFC, VEGFD, VHL, VIL1, VIM, VMA21, VPS35, VRK1, VTA1, VTI1B, VTN, VWF, WAS, WASF1, WASF3, WASL, WBP1, WDR20, WEE1, WIF1, WNT1, WNT16, WNT2, WNT2B, WNT3, WNT3A, WNT4, WNT5A, WNT5B, WNT6, WNT7A, WNT7B, WNT8A, WNT8B, WNT9A, WNT9B, WSB2, XBP1, XCL1, XPO1, XPO6, XRCC5, XRCC6, YAP1, YBX1, YES1, YWHAB, YY1, ZAP70, ZBTB16, ZBTB17, ZEB2, ZHX3, ZMPSTE24, ZNF146, ZNF148, ZNF189, ZNF197, ZNF217, ZNF224, ZNF281, ZNF442, ZNF622, ZNHIT2, ZSWIM1, ZW10, ZWILCH, ZWINT

Column: 12943_2014_1452_MOESM7_ESM.doc-0-Topological_important_nodes
Caption: for each hub node, the median values of ‘Degree’, ‘Node betweenness’ and ‘Closeness’ were **7**  Additional file 7: Table S6: Topological features of 28 important nodes screened from miRNAs-regulated protein interaction network. (DOC 44 KB)
Genes (28): AKT1, AKT2, AKT3, AR, BCL2, CASP3, CCND1, CDK2, CDK4, CDK6, E2F1, GRB2, HSP90AA1, IGF1R, JUN, MAPK3, MTOR, MYBL2, MYC, NFKB1, NR3C1, PTPN1, RAC1, RELA, RHOA, SOCS1, SP1, STAT3

Column: 12943_2014_1452_MOESM8_ESM.xls-Sheet1-Table_S7_Edge_betweenness_for_each_interaction_in_the_interaction_network_of_hub_proteins
Caption: each interaction in the interaction network of hub proteins. As shown in Additional file **8**  Additional file 8: Table S7: Edge betweenness for each interaction in the interaction network of hub proteins. (XLS 94 KB)
Genes (98): ADAM10, ADAM17, AHR, AKT1, AKT2, AKT3, ALDOA, ANK2, AR, ARHGAP1, BAD, BAX, BCL2, BCL2L1, BCL2L2, BIRC5, CASP3, CCL2, CCND1, CCND2, CCNG1, CD44, CDC25B, CDC37, CDK2, CDK4, CDK6, CDKN1A, CEBPA, DSTYK, DUSP2, E2F1, E2F3, E2F6, EFNB1, EGFR, EGLN3, ELK3, EP300, ERBB2, ERBB4, EZH2, GRB2, GSK3B, HDAC1, HMGA1, HMOX1, HSP90AA1, IGF1R, IL6R, IQGAP1, IRS1, ITGB1, JUN, KLF13, LAMC1, MAP2K1, MAPK1, MAPK11, MAPK3, MDM2, MECP2, MTOR, MYBL2, MYC, NCAM1, NCK1, NFATC2, NFKB1, NR3C1, NR3C2, NUMBL, P4HA1, PAX5, PEA15, PRKAB1, PRKCE, PTK2, PTPN1, RAB6B, RAC1, RASA1, RB1, RELA, RHOA, ROCK2, SMYD3, SOCS1, SP1, SRC, SRF, STAT3, TP53, TPD52L2, UBA52, VIM, WNT1, YWHAZ
